Gene lists read by software from the paper's tables and supplementary files (Rummagene). Names were converted to human gene symbols, whatever the organism studied; row order is not kept.

Genes (11): IDH1 EGFR RB1 TERT TP53 ATRX CDKN2A PIK3CA PTPRD PDGFRA PTEN
Column: nox028_suppl_Supplementary_Table_5.xlsx-Sheet_1-GENE
Caption: Click here for additional data file

Paper: PMC5570261
